Source: Rummagene, which extracts columns of genes from supplementary tables. Genes are given as human symbols even where the study used another organism, and not in the table's order.

Genes (93): NOTO, SOX1, GRIA4, PAX3, PCDH8, NOL4, SASH1, ZNF214, OXGR1, RIPPLY2, CTNNA2, HAS3, FNDC1, C5orf52, ADM5, GRM6, M1AP, ZNF880, ELMOD1, HOXB7, PLPPR5, HOXD9, ZIC2, GULP1, GABRG3, ZNF454, UPK3A, OPRK1, SHISA2, NEFM, ZNF229, ZSCAN18, PDE10A, ROBO3, HYDIN, SP9, PPP1R14A, CCDC60, COBL, NXPH1, BOK, AFAP1, ADCYAP1, CELSR3, IMPACT, LGR6, SNAP91, TMEM98, MARVELD3, SGPP2, COL21A1, HTR6, THBS4, PTPRZ1, KCNC1, SGCB, PCDHGA4, CCDC178, GATA4, CFAP300, CBLN4, DAW1, ISLR2, NXPH2, GALR1, CR1L, SLC6A2, ABCC8, DRD5, NKAPL, DRD4, EMX2, PCSK1, TAFA4, SMIM43, ZIC5, ALDH1A2, DOCK1, GABRA4, DMRTA2, SALL1, RHOD, TMPRSS2, MCOLN2, ZIC4, KCNIP4, SFRP2, GRIN2A, DLX5, CLDN7, AMER2, PRDM14, NELL2
Column: NIHMS836474-supplement-8.docx-0-TSPYL5
Caption: sites characteristic of A-CIMP+ AML were significantly enriched for genes involved in maintaining pluripotency (**Supplementary Tables S7**)

Genes (86): STEAP2, NKAIN4, LUZP2, ANKMY1, MADCAM1, POPDC1, PCSK9, ZDHHC24, JAKMIP1, PXDN, ELOVL4, ADAM32, WNT5A, ST6GALNAC5, CHRM2, HTR1B, ELAVL2, NPNT, KCNV1, C12orf42, NGF, SRD5A2, SYNE1, ZDBF2, PCDHA12, SLC6A11, LRRTM1, CELSR1, LMX1A, ADD2, PTPRT, MT1A, TRIM67, ONECUT3, SSTR4, SCRN1, ZAR1, THRB, NLRP14, CXCL12, TTC23L, DSG2, RTN1, MKX, SNX31, TMEM171, PCDHGA6, DSCAM, DMRT1, LBX1, EMILIN3, ADCY8, RAX, MAL2, TCL1A, HS6ST3, HECW1, CDC14B, HOXB5, SLC12A8, CDO1, RASSF10, ANO1, NR2E1, NCAN, CIMIP1, GABRA2, HOXD8, RELN, SOX14, FOXI2, SLC12A5, BMP4, CRMP1, TRIM61, NKX2-1, ANKRD30B, VSNL1, OVOL1, GPR37, CACNA1D, ZNF354C, SUSD5, USH1C, SKAP1, EPHA10
Column: NIHMS836474-supplement-8.docx-0-APCDD1L
Caption: sites characteristic of A-CIMP+ AML were significantly enriched for genes involved in maintaining pluripotency (**Supplementary Tables S7**)

Genes (97): SYNDIG1L, SPATA18, ZIC1, PTPRN, IGSF9B, NKX2-2, PDX1, TOX2, C1orf94, MIPOL1, CDH8, ACTA1, COL12A1, FAM241B, SLC6A3, GSC2, SLC6A20, GARIN5A, TBX18, MTNR1A, RAPGEFL1, DBX1, SLC19A3, SOX17, MCHR2, RNF180, ZFP2, SHISA9, ZFP42, NPHS2, SOX7, PON3, CNTN5, SOX21, UGT8, XKR6, LYPD5, ASTN2, TBX20, GPR26, KCNA1, ZC2HC1A, TMEM229A, CDX2, NKX2-3, IRX4, SORCS3, EDN3, HELT, DSC3, SLC35F1, VSTM2A, CADPS2, RFX6, ZNF385B, IHH, ESRRG, MOGAT1, MYH14, HBM, SCNN1B, IQSEC1, LRIG3, WFS1, ALDH1L1, FAM135B, CNTNAP5, FOXA2, UNC80, TRPC6, ST6GAL2, CYP1B1, DRD2, C1QL2, LYNX1, ADGRA1, KCNK12, CFAP65, PSD, ZNF365, ETV1, SLC32A1, NR2F2, HOXC11, MOCS1, PLPP2, TMEM108, HOXD12, DKK3, OTOP3, FAM169A, CAVIN1, GFRA1, ZNF483, FGF3, UCHL1, FOXI3
Column: NIHMS836474-supplement-8.docx-0-C10orf53
Caption: sites characteristic of A-CIMP+ AML were significantly enriched for genes involved in maintaining pluripotency (**Supplementary Tables S7**)

Genes (94): ZFR2, CHST9, FBXL7, TTBK1, TUSC3, GHSR, BMPR1B, ITGA8, EFS, PCDHAC2, USP44, DBX2, SULT4A1, SLC22A3, KCNS3, KCND2, PTF1A, VAX1, NKX1-2, PTPN5, TMEM132D, TF, OVOL2, LRRC3B, DCLK1, NWD2, GPR39, ZNF418, STAC, PLSCR4, BORCS8-MEF2B, STOX2, SIX1, SLC18A2, CHST8, SYN3, RASEF, WDR72, RGS7, CHODL, HOXA9, HUNK, PCDH10, GDAP1L1, PPP1R3C, DOK6, DPY19L2, TNFSF11, ACTL6B, CXCL16, MLPH, PCLO, SEMA6A, CCN2, GBX2, PDZRN3, PTPRO, CIDEA, NIPAL4, ZBTB8B, COL9A1, PTGDR, CCDC185, MINAR1, RBM24, SLIT2, DMRT3, COL9A2, TM6SF2, C14orf132, KDF1, TBPL2, SLC9A3, NELL1, PRLHR, MSX2, NPY2R, CHL1, PRDM5, ANO3, MAP1B, ZNF518B, DLX4, CFAP100, SGSM1, ARHGAP29, PITX2, IRF6, ST8SIA3, VSTM4, KIF5C, MYOD1, CNTNAP2, EPO
Column: NIHMS836474-supplement-8.docx-0-LAD1
Caption: sites characteristic of A-CIMP+ AML were significantly enriched for genes involved in maintaining pluripotency (**Supplementary Tables S7**)

Genes (96): PHF21B, GALNT17, AGBL4, IRX2, GPR158, PAK5, PENK, REC8, HS3ST6, KIAA1755, ADAM12, PDLIM4, SLC6A15, PCDHGB6, TMEM132E, HS3ST2, TMEM61, FAM110C, VSX1, PHOX2A, ACTN3, RBFOX1, PCDHA7, WNT2, SLC24A4, TMEM215, CDKL2, COL26A1, CEP126, ZNF287, GPR78, DIO3, THNSL2, GRHL2, PARVA, TRPA1, ZNF793, FBXO39, KCNJ12, S1PR5, VWC2, FAM184B, ASIC2, HOXA6, ADAMTS16, BSX, CABCOCO1, FAT4, LHX5, TRPC4, PAX1, POU4F3, HAND2, VGLL2, SLC34A2, ZFP37, PLIN5, CALCB, SYT9, ISL1, RALYL, SIM2, PRUNE2, PCDHA6, MNX1, IGF2, HOXD11, NEFL, AP1M2, NRG1, HOXD1, NPBWR1, EVC2, BCAR1, PLAAT3, ALX1, GNMT, CFAP69, MACROD2, TRAM1L1, TEKT3, CCDC68, SH3GL3, GRP, KCNN2, HHIPL1, CACNA1E, SLC5A7, STAG3, PIEZO2, PAX6, MYOCD, SLIT3, ANKRD34B, GRIN3A, ZNF135
Column: NIHMS836474-supplement-8.docx-0-MIR203
Caption: sites characteristic of A-CIMP+ AML were significantly enriched for genes involved in maintaining pluripotency (**Supplementary Tables S7**)

Genes (97): CTNND2, DRD1, AMER3, CPNE8, MEIOC, RAB36, HMGCLL1, CABYR, GJD2, RXFP3, VWA3B, SIX6, WNK2, GPR83, ZNF300, TJP1, WDR86, CLIC6, NALCN, HOATZ, CCK, SMOC2, CLVS2, CPT1C, DNAH9, RSPO4, SPAG6, TMC5, TPM1, ZNF502, CRTAC1, CCDC81, FAM110B, RASL12, SBSPON, GSTM1, CFAP90, TENM4, FBLN2, CELF4, ELAVL4, NKX2-4, HOXD4, CWH43, SPMIP5, TMEM200B, FBLL1, MEDAG, HOXB13, ZNF578, TFAP2C, ZNF215, HOXC12, AIFM2, KCND3, TBC1D12, ACSS3, GREM1, NEFH, OCA2, NRXN3, HTR4, NPAS2, KCNE1, DACT2, RGS7BP, NRG3, DEUP1, UNCX, CRB3, MEIOB, MTMR7, ADAMTS9, PRKD1, LRATD1, REM1, SCGN, C14orf39, IGF2BP1, GABRA5, EFEMP1, TBX5, UNC13A, CADPS, FZD10, KCNJ3, COL5A3, NINL, SYT13, MICU3, ZNF804B, HMX2, TLX3, BHLHA9, PHYHIPL, KCNK2, TDRD5
Column: NIHMS836474-supplement-8.docx-0-FAM155A
Caption: sites characteristic of A-CIMP+ AML were significantly enriched for genes involved in maintaining pluripotency (**Supplementary Tables S7**)

Genes (84): TAC1, PCDHGA1, NKX2-6, KCNK1, SFRP1, HOXC9, CDH1, BOLL, DCHS2, BTG4, DUOX1, GATA3, FOXQ1, KCNK10, SEPTIN10, NRSN1, H2BC26, C1orf115, ADRA1A, DUOXA1, NPY5R, FBXL15, GUCY1A2, B4GALNT2, QRFPR, SALL3, CHAT, RORA, EMC10, CNR1, SIX2, TRHDE, PTH2R, PCDHGA9, ANGPTL5, GPR6, BARX2, RASGRF2, EYA4, DPYSL4, SOWAHC, INSYN2A, LRAT, UNC5D, EBF2, ARHGEF10, ZMYND15, MPPED2, PLAAT1, MLF1, GPC2, COL4A3, NECAB1, SLC35G1, SYN2, CAVIN3, GNAL, AKAP12, UGGT2, COL4A4, MEF2B, SLC18A3, FGF12, TRIM32, DPP6, COL25A1, INS-IGF2, KCNA4, MARVELD2, CYP26B1, SPHKAP, HOXA10, DSCAML1, PLD5, H2AC25, AASS, GLRA3, FEZ1, ZSCAN1, LYPD1, CALCR, GRIK2, SPAG17, PRMT8
Column: NIHMS836474-supplement-8.docx-0-EGFLAM
Caption: sites characteristic of A-CIMP+ AML were significantly enriched for genes involved in maintaining pluripotency (**Supplementary Tables S7**)

Genes (232): KCNC3, ARHGAP29, PSAT1, TDRD12, FZD8, LPAR3, HS3ST4, GNA14, BMPR2, MFSD2A, PDK4, SLC35G1, SGCB, PLSCR4, MARVELD2, BACE2, TOX2, CDC42EP1, ARHGEF11, CNN3, LGALS3, HOXB7, GRIN2D, CAVIN3, DYNC1I1, RYR2, CRIP1, CRIP3, DPYSL3, PAWR, ST8SIA6, MIPOL1, CADM1, CPM, JAKMIP1, HTR7, TPD52L1, MMP17, CEP15, MCOLN3, XKR6, TRPA1, WWC1, COL25A1, TPPP3, FAM169A, HES4, STK33, FAM163A, ATRNL1, FAM89A, SLC2A14, PCOLCE2, CPNE8, MLF1, CDK20, UBXN10, FOXQ1, TYMP, ZNF502, NECAB1, SRGAP1, SOX21, CDC42BPA, CAST, DOCK3, PF4, GNAL, SAMD4A, GPRIN1, RTN1, SASH1, PENK, CYP11A1, POPDC1, ZC2HC1A, FOXI2, NRGN, CHMP4C, CNTN5, KCNH3, OXGR1, NKAIN2, RET, GULP1, MAP3K20, BFSP1, ZFPM2, SDR42E1, SYT17, MOCS1, MST1R, TDRD5, DZIP1, SNCAIP, ULBP3, WASF3, CGREF1, VWA2, WDR17, FZD3, NMUR1, PKP2, TBC1D9, SH3GL3, APBB1, TRPC1, CYB5R2, MTX3, INAVA, AASS, SUCLG2, CYP26B1, SLC47A1, SACK1F, HTR1B, EGLN3, SPR, MPV17L, SLC37A2, SLC43A2, ROBO3, NTRK1, ZNF804B, GOLGA7B, ONECUT2, MRAP2, WNK2, SCUBE2, UGGT2, CDC14B, TMEM117, GSTT1, ST6GAL2, ENAH, TMEFF2, MSX2, HNRNPLL, KHDRBS3, HMX3, NHLRC1, SLC8A3, LYPD5, DRC11, TRPC6, IGF2R, ETV7, MOCOS, NCKAP1, NFIA, FGFR2, LYNX1, RGS6, FAM174B, FAM78B, PDE4A, LMX1B, LMCD1, HMOX1, EVA1C, ZNF229, MDGA2, THBS1, RBP4, HS6ST3, KCNK1, KCNJ6, PROX1, CYP1B1, WFS1, TUB, SERINC2, ADAMTSL5, GABRA4, TBC1D12, ECE1, ADGRB3, MCOLN2, ANXA5, ITGB5, SULT4A1, MAL, NUAK2, PLCL1, TNFSF11, KCNJ2, MFAP3L, ZNF365, TSPYL5, KLF4, SCRN1, WSCD1, VDR, RYR1, DPYSL4, SKAP1, MAF, AOX1, VAT1L, SHTN1, TCF15, LTBP1, FAM110B, IL10RA, LRRC71, SPATS2L, EXT1, SLC49A3, FGF12, LRAT, PACSIN1, OPLAH, BATF3, ZNF354C, TNFRSF1B, H2AC25, TRPV4, S100A10, SNAP25, PRDM5, SDC2, FEZ1, LCA5, EPB41L3, ULBP1, TRPS1, PCSK6, CTSV, PCSK5, RAB11FIP5, ANKRD34B, SPOCK1
Column: NIHMS836474-supplement-11.docx-0-Gene_symbol
Caption: (60% of down-regulated genes with methylation data on the 450k array; Supplementary Figure S11, **Supplementary Table S10**)

Genes (30): LMX1B, TACR1, REST, CARD11, KCNJ2, ZFYVE9, CTNNB1, SOX2, RELA, YBX1, ACE, NANOG, RAD21, NR4A2, SOX5, POU5F1, LEO1, PHOX2B, HNF4A, TET1, SBDS, NFIC, LIPE, DSP, ASB2, CDC73, ZNF217, PHOX2A, CTCF, MECP2
Column: NIHMS836474-supplement-9.docx-0-Upstream_regulator

Genes (14): DSC3, SLC6A2, SLC2A4, PHOX2A, NEFM, MYEF2, TAC1, ADAM12, TJP1, MME, COL4A4, SPAG6, KCNIP4, HOXA9
Column: NIHMS836474-supplement-9.docx-0-Target_molecules_in_dataset

Genes (18): MAGI1, KCNK10, BMP7, CTTNBP2, CWH43, TTC22, OSCP1, ACTL6B, KCTD11, BHLHA15, CCDC177, EFNA4, P2RX2, DNASE1L2, SLC9A3, FBXO17, GRIK3, C1QTNF12
Column: NIHMS836474-supplement-3.docx-0-DMRT1
Caption: normal blood and found significant overlap (1.34E-49) across the two platforms (Supplementary Figure S2, **Supplementary Table S2**)

Genes (18): ARRDC2, ITGA8, FGFR2, ONECUT3, INHBB, WNT6, HAP1, KIF17, TOX2, FAM110C, SYNGR3, LAD1, C14orf132, SYT13, SALL1, FOXE1, TJP1, PRDM5
Column: NIHMS836474-supplement-3.docx-0-ENTPD2
Caption: normal blood and found significant overlap (1.34E-49) across the two platforms (Supplementary Figure S2, **Supplementary Table S2**)

Genes (19): MADCAM1, ADM2, CES4A, IRX1, WNT2B, SHISA2, HOXA6, SPON2, SLC6A3, VENTX, TWIST2, PARD3B, SLC13A5, AJAP1, NES, RND2, TLX3, MNX1, SSTR5
Column: NIHMS836474-supplement-3.docx-0-CPT1C
Caption: normal blood and found significant overlap (1.34E-49) across the two platforms (Supplementary Figure S2, **Supplementary Table S2**)

Genes (16): SKOR1, LHX1, BARX1, DPYSL4, WNT9B, PRDX2, NELL2, SPAG6, FOXQ1, COL5A1, CFAP221, LMX1A, CRIP2, PLPPR5, COBL, B3GAT1
Column: NIHMS836474-supplement-3.docx-0-LOC100128338
Caption: normal blood and found significant overlap (1.34E-49) across the two platforms (Supplementary Figure S2, **Supplementary Table S2**)

Paper: PMC5537054
